Gene lists read by software from the paper's tables and supplementary files (Rummagene). Names were converted to human gene symbols, whatever the organism studied; row order is not kept.

Genes (17): APOB, APOE, APP, C8G, CA1, CHGA, CHI3L1, CLU, GRN, HBB, NEFL, NPTX1, NPTX2, NPTXR, PRNP, PSAP, PTPRN2
Column: media-1.pdf-0-Protein_Gene

Paper: PMC10888909
